Paper: PMC12141383
Source: Rummagene, which extracts columns of genes from supplementary tables. Genes are given as human symbols even where the study used another organism, and not in the table's order.

Column: 109_2025_Article_2546.nxml-Table_2-Unnamed_0
Genes (5): NLRP3, IL18, NLRP6, IL1B, NLRP1
